Paper: PMC10030784 (part 4 of 8)
Gene lists read by software from the paper's tables and supplementary files (Rummagene). Names were converted to human gene symbols, whatever the organism studied; row order is not kept.

Column: 41598_2023_31797_MOESM13_ESM.xls-Table_S12-Unnamed_11
Caption: from SLC8A2, which were targeted to 3710 miR targets (Supplementary Fig. S4, Supplementary Table **S12**)  Supplementary Table S12
Genes (494): ITGA4, UCP3, SDAD1, GALNT7, SCAF4, CCDC71L, COL13A1, EYA2, CFDP1, SURF4, CARF, MYBL2, FUCA1, RNF220, SH3RF1, OMG, HLX, TRIM23, POLE3, PGM1, EPB41, FAM43A, SLC25A34, EPG5, CHL1, RASA1, MICAL1, GNA13, SMIM14, PSMD7, IL1RAPL2, FGF20, WDR44, GRB10, FKBP3, DRC9, CFL2, ANKRA2, R3HDM1, STAC, PEX5L, MFSD11, LRMDA, KXD1, CAPN5, IRX4, TMEM170B, VOPP1, JAK1, LIN28A, PCGF5, ADAM9, FRMD6, MAP3K12, MMD, RCBTB1, SMAP1, FOSL2, ZNRF1, BTBD10, RUMY2, SOX9, GLCCI1, AP4E1, GLUD1, CCDC148, GABRA5, SSBP2, RUNDC3B, ACTC1, NHLH2, DEXI, ADAM22, ZBTB18, UBAC1, LHX5, CCDC117, MBTPS2, SLC29A3, GNAO1, KLF11, ZFAND5, TRO, STK39, PCGF3, FAM81A, NKX2-2, FAM13C, ZNF521, RUNX2, MIA3, ADAM19, UBE2I, DDIT4, LHX1, VIM, ABHD6, CAMK2D, CARS1, RTN4R, NAGPA, ABL1, MAP3K5, SETD3, TAF4B, DLGAP1, FXR1, PHETA2, PTP4A1, SNAI1, STIM2, CCNK, CALU, RASD1, ESCO1, SLC35F4, SOX4, MAML1, IP6K3, PRRX1, MAP3K1, COL25A1, GLDC, P4HA1, RANBP9, KMT2C, NR6A1, CNTN4, ATOSA, MKRN3, TCIM, HOXA1, NRBP1, DGKZ, PABPC1L2B, SH2B3, CHD1, PIP4K2B, SOCS3, TTC39A, CUL2, CCDC178, RAB7A, BCL2L11, NDEL1, MFAP3L, GATM, SLC7A10, GATA5, ZPBP2, BRD10, ADRA2A, FAP, MZT1, YWHAZ, SIX1, EAF1, TMED2, C8orf44-SGK3, RAPGEF4, RFTN2, CYYR1, ARL15, HIVEP1, RAB22A, LIN7C, CELF4, CTHRC1, WWP1, SEC23A, JPH4, GABRB1, RAB15, SIRT1, FOXD1, SNX10, TTPA, INO80D, INSIG2, NRXN3, SEMA6B, SLC35F1, FANCF, ELOVL5, TUBGCP3, PCDH20, KLHL20, DNAJC25-GNG10, SRSF7, LIN28B, FAM91A1, SLC35D3, VCF1, PARP16, ZNF200, SNAPIN, SCN1A, TRAPPC14, TWF1, MAB21L1, SCN9A, CAPZA1, ANO4, SLC22A5, CBX3, DNAJC25, P4HA2, RAB27B, ACVR1, PPP3CB, CYB561, SOCS6, CAT, DLL4, CCDC43, UBE2F, PPTC7, VAPA, GOLGA1, MINPP1, CPNE8, EDNRA, PIGX, DBF4, EVX2, IDH1, CHST1, RUMY4, AP2A1, PPP3CA, UBE2D3, PRPF40A, SEC61A2, EDEM3, HOXA11, TIA1, GFPT2, ZDHHC21, IER5, BECN1, GSKIP, STX2, TENT5A, NR2F2, NR4A2, JUNB, RAP1B, FAM133A, KCTD8, EPC1, CALCR, MICOS10, PIP4K2A, EPC2, RPRD1A, EXTL2, GJA1, PICALM, FRZB, GALNT1, C9orf72, NFATC3, DOCK7, MTDH, RNF122, SEC22C, SSR3, SYNGR3, RAB4B, BEND7, CYP24A1, CYSLTR1, MBOAT1, RABGAP1L, ASB3, NECAP1, ELAVL2, FBXL14, TVP23B, RAB8A, COL9A3, PHACTR2, NUS1, PDCL, HTRA3, CCNY, EED, YPEL5, LHX8, TMEM87A, RRAD, ZFC3H1, HOXB8, AZIN1, GPR75-ASB3, GNG10, RAD23B, PIGA, TMEM121, CELF3, LRRC17, RUBCNL, ARF4, AMOTL2, ITSN1, TMEFF1, PFN2, DDAH1, LSM14B, CDCA7, SKIL, VAT1L, PDE5A, PBRM1, COTL1, PON2, E2F3, MBNL3, VIP, ZNF382, LARGE1, HMGB3, PPID, AP3S1, PPIL3, GCLC, RWDD4, SKP2, PGGT1B, TFDP1, WDR82, ERLIN1, ADAMTS3, POLR3G, LIMCH1, PPP1R14C, TBPL1, B4GALT6, GNAI2, TCF7, RFX6, HLF, SLC6A9, SOS1, DESI2, OXR1, PCLAF, ELAVL4, RAP2B, RAB38, YTHDC1, SPHKAP, TENT2, PGCKA1, CYRIA, ACTR3C, LRRC8D, YBX1, SEMA3A, FAM110B, PTPN13, RNF34, ELMOD2, LHX9, B3GNT5, PDSS1, ANKRD17, ARL4A, ERG, TMEM106B, ZBTB11, BDP1, FBXO45, SHOC2, TXNDC5, UBE2V2, CBX2, JAKMIP3, USP45, ELL2, CCNE2, CHST2, GALNT3, SCN2A, MARCHF4, BCOR, TRPM7, ATP8A1, CCNT2, RAB23, ITGA8, RARG, ORC2, DOLPP1, LCLAT1, CAMK2N1, CAMK2N2, TMEM229A, RARB, ADRA1D, SEPTIN7, NKAIN2, MEX3B, CDH20, CSNK1A1, KLF10, YPEL2, FOXG1, ACTN1, RHEBL1, GLUD2, GALR1, ARL6IP6, LYN, GTF2H1, TBC1D10B, PAAF1, NEUROD6, TMEM181, ZNF608, PSEN2, GNPDA1, NEFM, SNX16, SLC41A2, CDC37L1, BNC1, PGP, TUSC3, ELMO1, VKORC1L1, UBE2J1, SMAD1, RTCB, NRBF2, POP1, ABI3BP, USP48, MBNL1, ADAM12, TTLL7, DNAJC13, LMBR1L, PGM3, JDP2, LYSMD3, GOLGA4, TEX2, SCYL3, TEPSIN, GMNC, SLC5A11, REEP3, ARID4A, TASP1, MAN1A2, RAB32, ATG5, LGI1, HEPHL1, TMCC1, CALB2, CACHD1, CEP76, REV1, STRIP1, MSANTD3-TMEFF1, GPR150, SOCS1, NEUROD1, SGK3, ITGA6, CSAD, RNF157, ADO, ZNF280B, PI4K2B, VPS26B, LRFN2, THAP12, KDM3A, TRAF3IP2, PDE7A, METAP2, RALGDS, JAKMIP2, NAALADL2, PRDM1, IRS1, OVOL1, CA10, PDCD10, DCBLD1, ATL2

Column: 41598_2023_31797_MOESM13_ESM.xls-Table_S12-Unnamed_12
Caption: from SLC8A2, which were targeted to 3710 miR targets (Supplementary Fig. S4, Supplementary Table **S12**)  Supplementary Table S12
Genes (92): GPHN, XYLT2, MPC1, RAB12, FXR1, NTF3, ZNF521, LRRC57, RAB7A, PTF1A, STK4, BRINP1, ITM2B, KCNH7, RAB2B, WWP1, ING2, DPP4, FNBP4, SYT4, PHF3, TBX3, KLF5, SPRY2, PANK1, CALM2, STT3A, ALDH3A2, PIGV, CLDN18, MFHAS1, ANO8, IPO7, MYH3, GNAI1, DCC, GRHL3, TCEAL1, WRNIP1, ZDHHC20, CTTN, KIF7, DOC2A, ADO, KCNMB2, KLHL5, AZIN1, FERMT2, CAP1, PPP4R2, MPPED2, KCNA4, NRG3, HCFC2, VASH2, MAP3K7, ZNF366, RHEBL1, FAM168B, C21orf91, HOXA11, HOXC12, KCTD9, ANKRD13C, SUMO2, TBXT, TEK, SPESP1, RBBP7, TMSB4X, PCDH8, SGPP1, ZFP37, PTBP1, BMAL1, UBE2W, OTX2, GEM, ANKRD29, KANK4, BCL2, SOCS5, PIP4P2, DLL4, NBEA, TBC1D19, BTG3, ABLIM3, SYDE1, STIMATE, SYN1, PFN2

Column: 41598_2023_31797_MOESM13_ESM.xls-Table_S12-Unnamed_13
Caption: from SLC8A2, which were targeted to 3710 miR targets (Supplementary Fig. S4, Supplementary Table **S12**)  Supplementary Table S12
Genes (460): ABRAXAS2, SRGAP2, RABGAP1L, TOX3, KCNIP3, NFIA, SPOCK3, SLCO5A1, NCAN, MIER3, WNT2B, RBM18, JDP2, BMP5, UBE2E2, ARAF, HNRNPA3, METTL21A, CA2, GNAI3, GABRB2, ZBTB11, FYCO1, TRIM71, LYSMD3, MCF2, GPRC5B, SLC35F1, PTP4A1, USP32, FAM217B, LPCAT1, CLNK, MYT1L, ZRANB1, CCDC89, CSMD3, KIF2A, SATB2, CTTNBP2NL, BRCC3, DLG2, ONECUT3, ARF6, PHETA1, PIEZO2, MITF, PPP1CB, SLC18A2, CTNND2, KIRREL3, LRRC55, CDH2, COA1, SERTAD4, PLCL2, GDPD5, MBNL2, ARHGEF12, MED17, RYBP, NRXN3, SV2A, DNAJC3, TSPAN5, NUMB, RNF139, MID2, GPR63, VXN, RNF41, RNF149, ZNF462, SOST, TRPC3, ZNF831, PHAF1, TP53INP1, MSL2, HOXD10, INTS6, SHANK2, CCDC6, BIVM, ZNF385A, CHM, AKIRIN1, POLD3, SPRED1, KLHL13, UBE2V2, INHBB, PPP2R2C, OTX2, FRZB, CTNNA2, MYO16, SENP1, LMO7, PURA, SLC12A2, LHX1, MINAR1, KIAA0040, ACTN1, DPP6, NHLRC3, MBNL1, DCUN1D1, SH3D19, ORC2, GRM3, SLC6A1, HIVEP1, SLC16A10, YPEL2, NEURL4, GAB2, RORB, SERP1, RNF38, TOB1, PTPRK, COL1A1, ELMO1, KCNT1, LMNB1, INSYN2A, NHSL3, ITSN1, RELN, SEC61A1, NF2, COMMD3-BMI1, SMCHD1, KLHL23, RPS6KA6, SLC24A4, STXBP1, ZNF202, RBM47, TMEM132B, ZNF583, PLD5, INSYN2B, UBQLN2, POC1B-GALNT4, AIF1L, GDE1, B3GAT1, OBI1, TTC39C, SYS1, TXNDC5, SMYD1, SYCE3, GPR153, PIK3C2A, TMEM151A, NPAS2, LARP4B, LHFPL6, IDH3A, NRXN1, ARID4B, KCNJ6, SDC2, GET4, TRIM9, TMEM178A, HS3ST2, CLDN2, TMEM123, MTMR12, KLHDC8A, ACSL1, DUSP5, TMEM150C, HLF, SHC4, PLXNC1, FLNC, KCNK15, KIT, TPBGL, LRIG1, POMGNT1, LRRFIP1, RRP1B, RYK, UBR3, SOCS6, ROBO1, FAM171B, TMEM163, PURB, PPP2R2A, SYT13, LGR4, HECTD2, RASSF5, RIPOR2, TSHZ2, HOOK1, MTF2, HS3ST3B1, B3GAT2, BMI1, LRRN1, NUDT10, SASH1, CNOT7, HCN3, SERPINI1, ZMAT4, DHX29, MOSPD1, YWHAZ, SOCS7, PDE7A, EXOC5, SLC17A6, GALNT3, ZWILCH, PAIP2, SERINC5, CELF6, ST8SIA5, ITM2C, TMX1, EIF3J, EPS8, PPP1CC, LASP1, PPP4R2, APH1B, SSR3, GNAS, BTG2, RUNX2, PRKAR2B, PCNP, PAN3, GALNT4, RCC1, DAZAP1, GSKIP, SIK2, PLGRKT, RAB8A, SKAP1, YEATS4, GREM1, RNF19B, FAM3C, LMLN, PALM2AKAP2, ANKRD34A, RPS6KA3, GJA1, CLK3, PDGFRA, MARCKS, UGT8, CDS1, NPY1R, BPNT2, SPSB1, SETBP1, STAM2, CERT1, VASH2, DKK2, RNF220, MAGI2, SCRT1, GPR161, ATOSA, TNC, L3MBTL3, MINDY2, VWC2, SLC35B2, TBC1D8B, PRKG1, TFAP2E, ROBO2, RET, PLCG1, DERL2, ZFX, GNG3, SORCS1, RANBP10, ERGIC2, EDEM1, SEPHS1, RNF103, PTPRA, CPNE8, C6orf120, CDCA7L, FAM13A, CDC20B, GUCY1A2, PCMTD2, HCFC1, RGS17, DYNC1I2, NMT2, KLHL29, SH3KBP1, C6orf62, GPR45, MDGA1, CCN2, AP3M1, FLRT3, RASSF2, RAP1GAP, SFMBT1, PDYN, DDX21, ONECUT2, THTPA, GNAO1, LMO3, GOLT1B, S1PR3, ABCD2, LYPD6B, TAF11, NUP50, KGD4, RIMS4, TPD52, ZNF609, AKAP19, PBX2, ZNF654, OTP, CHFR, ZC4H2, NECTIN1, DPF3, TCF19, NFATC3, SLC16A14, NECAB1, ERC2, CDC42SE2, SHOC2, VSIG8, TACC1, HS6ST3, MME, PPP2R5A, SCN2B, SHISA6, DCBLD2, FHL5, PDE8B, DIRAS2, MDGA2, C7orf25, TXLNG, ADIPOR2, HOXB3, CHST8, OTUD7B, C3orf70, RHOBTB1, AFAP1L1, PTPRM, FAM162B, JMY, SNTB2, KCTD9, COMMD8, FZD4, MRGBP, MTMR1, PAG1, PEX5L, PCDH8, DOLPP1, PIK3R1, KLF9, SEMA6A, TCF12, WDR26, ST8SIA4, BEND3, ELOVL5, ZMIZ2, C5orf15, KAT8, HAPLN1, RAB6A, CELF4, BCL9, BCAT1, GLCE, MYORG, CACNA1I, LYVE1, DCX, L3MBTL4, SLC39A1, IRAG1, GNAI2, TRARG1, FHOD3, FBXO28, EPHA8, FBRSL1, SERBP1, RAPGEF4, UBE2G1, SSR1, USP34, KCND1, CCDC24, TSPAN3, SNX18, SMUG1, RIMBP2, UBE2H, HOXA1, RTN3, SOX5, DNAJC13, TUB, TMEM25, HPGD, GALNT13, MVB12B, VOPP1, SOCS3, SPRED2, FUT9, SGCZ, VAT1, SLAIN2, UQCR10, MAN2A1, PLXDC2, SNX4, COA5, RIC3, TAC1, TRMT9B, SERTAD2, MAFG, MCC, MARCHF4, GHITM, KCNK12, CREBZF, RCBTB1

Column: 41598_2023_31797_MOESM13_ESM.xls-Table_S12-Unnamed_14
Caption: from SLC8A2, which were targeted to 3710 miR targets (Supplementary Fig. S4, Supplementary Table **S12**)  Supplementary Table S12
Genes (1290): HIPK1, CIBAR2, AKT1S1, B4GALT1, RBL1, SNAI2, NR3C2, SPRY2, CPS1, HIVEP3, CNOT7, FRRS1L, DIAPH2, PDE12, TMEM26, ZKSCAN3, ZNF654, PLEKHH1, NHLH1, PADI2, SCN4B, IQGAP1, CLOCK, ANXA5, CYBRD1, POGLUT1, RYBP, CLEC1A, ARHGEF37, LARP1, MLANA, LRRC58, STX17, EMC10, KIF13B, IGF2R, ANKRD13A, TPST2, KLLN, PI4K2B, SLC66A3, SPRY3, EPN2, CERS2, KIF3A, AHRR, RNPEPL1, DDX3X, MYRF, THBS2, RAI14, PEX19, UBE2B, SLITRK4, DNAJC25-GNG10, VAMP3, TMEM117, RAF1, GSN, PRKAG2, PLEKHF1, ATP1A1, EGR1, GPT2, VANGL1, PNPLA2, ZNF687, MATCAP2, VSTM4, UGT8, ITM2C, LHX9, SP7, FAM76A, ATMIN, CHIC2, HADHA, FNIP2, ARID5B, SLC30A7, RRM2B, PRKG1, LPP, SPINDOC, PTBP3, TMEM143, UBOX5, NPLOC4, BAHD1, ATP6V0E1, ELF3, TSEN54, C11orf87, ARK2C, LPCAT2, ZNF2, NKAP, KIAA1671, AMOT, APBB2, F11R, SLC12A2, ETV1, SOCS5, AK4, MPZL1, WWC3, CCDC50, KDELR2, OLFM3, PSKH1, SLC50A1, SNTB2, SSH3, SLC39A9, SEMA6D, ZKSCAN4, GNA13, P4HA2, FKBP1B, CNTN1, HIC1, SLC35A1, VIM, ZFP36L2, CDK18, TMEM184B, RBM33, NKRF, PIP4K2C, MTMR3, SPECC1L, GAMT, BRWD3, DENND2B, KCNK10, NHLRC3, PIK3IP1, CTNND1, ZMAT3, YOD1, SUMF1, SLC16A1, IMPACT, FAM76B, LRGUK, RNF135, PDXK, SEC13, ITGA7, GMCL1, SAMD4A, FAM234A, LMO3, TMED1, SDAD1, UBE2O, KCNK2, LMNB1, CBL, PARP9, LEMD3, XRN1, PGF, AMMECR1, MCU, ALG2, DMRTA1, EGR2, SH3BP5L, CC2D1B, KIF5A, NHSL3, MAPK7, POC1B, SFMBT2, DUSP6, FBXO30, RHOQ, DACT1, YEATS2, LYSMD3, CAPN6, PLEC, TCF4, GPR37, ANTXR2, RYR1, AGFG1, RTL8C, SLC34A2, TTL, ETV3, ZDHHC3, ISG20L2, IPO4, SMAD5, RRP36, VAMP7, PUS3, TIA1, MYO5B, LCOR, ARHGEF4, SGK1, IDE, GPC4, BMP6, ARG2, CHODL, EFNB1, NCKIPSD, DSC1, SRSF6, MAPRE1, TRUB1, DLL4, KCNS2, PEMT, SHC4, LIPA, MLEC, LPCAT3, G3BP2, PRDM13, CHSY1, PTDSS1, ADAMTS14, RFFL, SLK, RPS6KB1, KCNN3, PECR, PTPN12, ITPRID2, ZBTB11, MID1, CLIC5, KCNK3, SLC35G1, QDPR, MTX3, AKT3, LITAF, PTBP2, TMEM134, CSNK1G2, ZBTB7C, ARL10, ARHGAP19, FAM219A, USO1, DDX3Y, RWDD4, TMEM150A, CRAT, GLRB, ALCAM, GOLGA8N, FOXN1, TIPRL, CPT1A, ZNF148, PTBP1, ERN1, MMD2, NEFM, MYADM, GAS1, PTER, FAM133B, TDG, UBN1, RAB11FIP1, ANKRD27, GALNT4, AGRN, FNBP1L, RNFT1, DMXL1, MAPK14, PTPRJ, MAP3K2, ZFR2, THAP2, MDK, PPM1F, EPHA3, SP3, PALM, EXTL3, KPNA4, OSBPL7, EIF3J, CREBRF, DUSP15, NUP210, PRRC1, RHOA, OGFOD3, BCL2L11, DHRS1, ESRP1, RAVER2, MACF1, PUS7, PALLD, ITPR3, WDR45B, STAG2, SUCLG2, SOS2, RRAS, ZDHHC8, ANKIB1, RPH3AL, RASD2, ADNP2, JAM2, TBX22, NRP1, SLC9A9, EPB41L3, NR3C1, RAP2C, HBP1, PPP4R1, CDC42EP3, CLEC14A, CCDC117, CCDC177, HEPACAM, FOXK2, COL4A1, SEPTIN11, GGA2, UNC119B, SART3, PODXL, C1orf198, MAP7, RBMS3, TMEM109, NDFIP1, CTDSP1, LMF2, PRPF40A, PHF19, GSS, BSN, CFL2, CTNS, VDAC2, E2F6, RTCB, CHST14, WIPF3, NYNRIN, SLC17A5, PLAG1, PLCB1, CHRD, LIMD2, STK38, PSMD5, MCCC2, PLEKHA6, RAD54B, MYO10, KANK1, CPNE8, RAB27A, STK36, SCML4, DUSP18, SYMPK, FCHO2, JAG2, STEAP2, KLHL17, RAD17, SLC44A5, RFX1, ZNHIT6, MANBAL, SLC18A2, VPS37B, KCNJ3, UPF3B, NFIA, PTGFRN, MYLIP, HSPB8, MINAR1, ATP6V1G1, SLC12A9, ORC2, LRP6, SGCZ, ENDOD1, PRKAA2, DNAJB14, GIT2, TOM1, TYK2, ALDH1L2, ZNF614, RPS6KA4, FAM171B, CCDC86, ASPNAT, EPHA2, VMP1, LMAN2L, BMPR1A, ROR2, KCTD8, INO80C, SAMD12, ANKRD44, SERP1, SGPP1, KLHL42, PLEKHF2, GLT8D1, SLC30A2, CALCB, GNG2, SFXN2, LRFN1, OTUD4, SYNC, AGBL4, QKI, STK35, AGO1, CAPZA1, EPS8, GPAM, SLC7A1, SIX4, CDH4, UNC5D, TPCN2, AP3M1, PGM2L1, SH3PXD2A, CACNA2D1, TOMM34, SEMA6C, ABCC4, GABRQ, PIK3C2A, CBX2, HOXB1, MYORG, ZFP36L1, SCAMP4, DLX2, OVOL2, OSBPL5, KPNA3, MYZAP, ITGB1, TBX19, MYCBP, SPOCK1, PARP16, TMEM168, VAT1L, NIBAN2, JAG1, MARVELD1, CLDN11, ZCWPW2, TLL1, SASH1, YJU2B, ZNF420, TMCC3, ADCY9, PIK3CA, CWC22, PKN2, EZH2, SUCO, KATNA1, TFAP4, NUDT4, LMO4, SGPL1, PHF6, ARHGAP39, LIX1, IRF1, JPH1, MSRB1, OAF, RANBP10, ZC4H2, KIF16B, TAMALIN, CCL2, CAPNS1, SMOX, SLC48A1, TSPAN15, CPD, FZD4, TACC1, TRABD, POC1B-GALNT4, WASF1, TEX261, ANP32E, RBM24, SH2D5, ZNF449, RBCK1, RETREG1, AIF1L, HECTD2, NUMA1, UBN2, RALBP1, PBX3, SPATA13, OSBPL3, DCAKD, CAV1, SPOPL, SVIL, QSER1, MTMR6, FAM53B, RPS6KA1, THUMPD3, PTPN9, PDCD6, RICTOR, CAPN1, BCL11B, ST3GAL1, LEMD2, NRAS, RNF19A, ITGB3, DNM2, RAB11FIP5, VAT1, E2F3, EXTL2, PTPN11, ANGEL1, AP1M2, HADH, SLC38A12, CACUL1, FAM81A, CCDC28A, ZFYVE21, RNF144A, ELOC, AMMECR1L, ATP2B4, NEK9, BAZ2B, E2F5, FLOT2, CTXN1, SLC9A2, TSC22D4, ROCK2, KLF13, SHC1, EML6, METAP2, PAPSS2, NME4, TCF3, C4orf46, DRAM1, MAP2K4, LPIN1, MARCHF8, ZDHHC20, DSG2, KIF2A, PRPF38B, C1GALT1, RNF114, PNN, RGS9, DCHS1, RAB43, DAPK1, STX2, GUCD1, LAMC1, ADI1, THOP1, CDK4, RUFY2, EVI5, USP38, FAM171A1, TRIM11, BCL6, SDCBP, DHCR24, VPS35, TLN1, SLC9A6, KLHL24, MTPN, SLC30A4, NAP1L5, DNAJC25, TMEM178A, FSBP, PAPOLG, CDC42SE2, LCLAT1, ELOVL5, AMOTL1, FAM117A, FSD1L, ANO5, GLTP, NAP1L3, EBF3, ZNF189, TFEB, USP1, TSKU, FCHSD2, NID1, ZBTB18, SNIP1, ZNF292, MAN2A1, ELOVL1, CTDSP2, CYS1, GATA6, NR4A1, AK3, EPHX4, ERF, RSRC2, VPS4B, TEAD1, RRBP1, CHD1, TMEM129, TUBG1, GFPT2, CALCOCO1, SFRP5, TRIM45, ADAM19, MLXIP, GZF1, TARBP1, B4GALNT3, PCYOX1, ZXDA, KLHL27, HDAC4, SLITRK2, FSD1, UBE2G2, SLCO5A1, CASQ2, RAB3D, CMTM7, VPS37C, RAPGEF1, PAQR8, LCP1, IAPP, KIF26A, ELK4, LIMA1, ASPA, LDLRAP1, KCNJ6, JAKMIP1, MIB1, ACADVL, AKT2, SLC7A8, ITPRIP, COTL1, RASSF5, ELMO2, MID1IP1, KAT7, SLC22A5, APH1B, MTMR10, FSTL5, RALGPS1, MYO1E, CACNB2, CCNY, TMEM229A, RNF216, GLI3, LARP4B, CTSH, SOX8, BTBD10, AHR, LRRC1, PGRMC2, GXYLT1, TNFSF11, SERTAD4, MATN2, MMP2, IL11, C3orf38, KCNA1, UBA6, MAP3K1, CEBPA, OSBPL6, CAPN2, ETS1, TJP2, CALU, EIF3B, GALNT9, CPOX, PCDH8, NLGN4X, HIVEP2, FAM133A, PGM1, DCUN1D1, EFCAB14, GABRA6, ST8SIA4, GNG10, PLOD3, OVOL1, ABHD17C, MBOAT2, ACAA2, PRRX1, ANKFY1, ELAPOR2, GGA1, PLCXD3, MXD1, ARFIP1, TMEM128, RCOR1, SLC7A14, LIPE, FRMD8, CPEB1, QRICH1, MYH9, RASAL2, SLC31A1, TDRP, SLC19A2, CTDSPL, VCAN, PURA, RAP2B, PLP2, SLC35F3, RARG, CSTF3, SIRT1, TBC1D14, FAM199X, AIDA, TGFBR3, FPGS, PLXNB2, IQGAP2, CHST1, ABHD5, ZCCHC14, FBXO27, KIAA1958, DAP, TP53INP2, CDH11, CRTC3, CNOT2, FKBP15, MYH11, SLC35B2, TMEM267, SCN7A, AHCYL1, PPIF, ANXA7, USP45, ARB2A, FBXL7, FAM78A, ZCCHC24, CEP43, CD164, MORC4, SH2B3, ARPC1B, SORD, SMARCC1, NAB1, DLX5, PDE7A, SMCO4, BLOC1S6, POFUT3, TRIM14, FOSL2, COBLL1, LAD1, SDF2L1, BTAF1, DLGAP2, CHIC1, FRMD4A, ATPAF1, RPIA, OSBPL10, MACO1, SLC15A4, APLN, SCD, GPR85, TYSND1, LMAN1, NRCAM, RDH10, DAB2, DCAF16, NEBL, TWSG1, NRG1, ACSL1, CDC14A, ROCK1, TSN, GRIA2, RHOG, USP14, CNKSR3, PCGF5, LNX2, SLC71A1, MECOM, NEK6, SNX6, SBNO2, PDCD10, FBXO38, SERTAD2, RIMBP2, NSUN2, DDX6, PPP1R3D, GPR50, ACAN, SERINC2, MAGT1, TMEM45A, CMTM6, AKR7A2, NAMPT, GOLM2, CCND2, ZBTB35, TRIM39, NECAP2, ANXA4, TRAM2, SCAMP2, KLF4, MIGA1, MBLAC2, SGMS1, DNER, RAVER1, GLIS2, PDE4B, SP1, CD151, POLR3G, KATNBL1, TCTA, TBC1D20, VSNL1, MACROD2, RALGPS2, CUL5, PPP1R13L, GPR26, MARCHF7, TBC1D9B, FNDC10, DNMT3B, FRMD4B, NCOA4, ZNF432, RRAGD, CNEP1R1, SFT2D2, KDM1B, MEF2A, PROX1, RFX4, SDK1, SNCAIP, EYA2, LRRC57, PIGM, FAM89A, SLC41A2, RASSF8, PTPN1, FOXQ1, MKX, PCSK6, TRIB3, FXR1, GAS2, AK2, SLC4A7, NANP, MICAL2, SNX18, RALA, C2CD3, CERT1, MCUR1, EN2, SLBP, STARD4, RTL8A, WDR44, AKIRIN1, YTHDF1, SAR1B, BECN1, RYR3, ALDH9A1, SPOCK3, ZNF391, ULK2, ADAMTS20, PALM2AKAP2, PID1, SLC16A13, MMP16, GRB2, CNGA3, ZMPSTE24, TLL2, ZNF503, STARD7, TFCP2L1, SLCO4C1, ZNF275, ST8SIA2, CNN3, G3BP1, GOLGA8M, SLC29A1, MIPOL1, LYPD6, ABHD3, RAB22A, SLITRK6, HIPK3, SKIC3, RASSF3, APEX2, WASF2, EFHD2, YME1L1, CCT5, GALNT12, ECI2, PRPS1, NR5A2, ZNF451, FAM219B, TTC7A, EAF1, MTDH, ANAPC7, DESI2, TMEM63C, SURF4, FSTL1, PLEKHG3, ARHGDIA, CEP350, NFIB, GPD2, BTG2, PTPRZ1, GALNT13, STT3A, PLIN3, TENT2, CAMTA2, ZNF362, GINM1, SELENOI, USP48, HMGXB4, TMEM248, C2orf69, ALKAL2, RCAN1, NXN, CHP1, RELA, KRR1, C1QL3, WIPF2, TMEM45B, FMR1, APBA3, RAB34, AFF3, ZBTB16, TBR1, AXIN1, RNF141, HRH1, ACADM, ETF1, LHX2, SRI, CDH9, HTATIP2, CSPP1, KCNJ2, SLC35F5, ZXDC, COPZ1, SLC26A2, ZNF219, CADM2, FXR2, NKAIN2, MYB, STOM, NUDCD2, CCND3, KIRREL1, RAB38, ZDHHC2, SPRY1, ZDHHC7, TECTB, SERTAD3, ECE1, INSIG2, ZXDB, ZNF213, CDR2L, IRF2BPL, PTPRQ, CRYBG3, BCL7A, UBXN1, RREB1, THEM6, TRIM9, ATP6V0A2, ZNF608, FURIN, HRCT1, ELK3, SIGMAR1, SEPTIN10, YIPF6, TRIP10, BCKDHA, TET1, RAB2A, LRRC7, KCNV1, RHOU, GCDH, GNAL, PLOD2, C9orf72, NEUROD1, MAPK10, MAPK4, DZIP1, ELL2, RHBDF1, CBFB, UBE2W, SNRPB2, LANCL3, SLC31A2, PAQR9, DCAF12L1, FLOT1, GK5, PLXNA3, MPC1, RAP2A, EDEM1, PLD5, SEC61A2, NIPA1, SALL4, SPTLC1, THSD7B, ATXN1L, SHROOM3, NXT2, HIVEP1, CDCP1, LIF, PGM2, PHIP, CACFD1, CBLN2, PPFIBP2, CNOT11, VEZF1, SNTA1, MOCS1, IST1, SPPL2A, CLMP, SP2, ZBTB41, SFT2D3, RNF11, PDGFA, PEA15, HEATR1, USP2, ZSCAN22, KLF6, DHX40, ITPKB, TSHZ1, MGAT5, MCF2, SEPTIN9, HEXIM1, DEPTOR, NPTN, MYO9B, GAREM2, LONRF1, CPNE5, HTR2C, PHACTR2, PDE4A, ATF7IP, NOL4, SLC25A30, XYLT1, XKR6, CAND2, SMARCAD1, MLLT3, NFIX, GALNT10, NEUROG3, TRAF6, PDK2, CD276, TOR3A, TFRC, MAML1, TMEM260, CGN, MSRA, NAP1L1, ITSN2, TUB, DIPK2A, CASC3, UBE2G1, IPO8, OIP5, NEURL1B, TAB2, FAR1, PIM3, ZEB2, AKAP19, DLX3, FGD5, SLC9D1, CDH2, TMEM87B, MYH10, EDC3, OTUD1, EYA4, GCH1, PPTC7, ARPP19, SPRED1, CDON, SLC25A39, PTTG1IP, CYB5A, SLC71A2, CDK6, PAM, CMPK1, CBLN4, RAP1B, FAM222B, SLC35A4, RNF125, KIAA2013, TRMT10A, RBMS1, SLC25A20, TENT4B, STEAP3, RNF128, HOXA5, TPD52L2, SREK1, IFT56, XPO4, P4HA1, IPCEF1, SYT14, MITF, ZKSCAN8, MOB1B, ZNF772, RBM20, ATCAY, FZD8, DEPDC1, MTM1, RASL10B, BARX2, MED26, ZNF25, REEP1, ASCC2, TSC22D1, WDR81, NFIC, DIXDC1, EDNRB, RYK, VDAC3, NEGR1, ARHGEF1, PAG1, TACC2, ZNF784, REEP2, AKAP6, SNX30, ARHGEF17, ATP7A, PIM1, MDGA2, MTF2, VDR, UBXN2A, IRGQ, ARHGEF3, GSTK1, TRPS1, PDE3B, SLC10A7, SLITRK3, ARRDC1, THUMPD1, NRP2

Column: 41598_2023_31797_MOESM13_ESM.xls-Table_S12-Unnamed_15
Caption: from SLC8A2, which were targeted to 3710 miR targets (Supplementary Fig. S4, Supplementary Table **S12**)  Supplementary Table S12
Genes (472): NR3C1, XPO4, PSMD5, TRIM45, ARK2C, LRRC57, RCOR1, RASSF8, LPCAT2, AKIRIN1, PDCD10, WIPF3, REEP1, SIGMAR1, RALGPS1, TMEM178A, RWDD4, PDE7A, ARPP19, GOLGA8N, ATP6V1G1, PEA15, SLC7A8, ELAPOR2, NHLRC3, ADI1, IQGAP1, SMARCAD1, MYLIP, PTER, MAPK14, GAS2, PALLD, USP48, IGF2R, ZDHHC3, EIF3J, MPC1, AK3, FAM222B, SLBP, RAVER2, SP2, GPR85, SLC41A2, CNOT7, ETF1, TUB, FRMD8, MMD2, RRM2B, ARHGEF3, PI4K2B, ZNF391, ARG2, MTF2, FAM89A, TARBP1, SPOCK1, ZNF772, LRRC7, ATP6V0A2, VSNL1, TUBG1, SFXN2, SLC4A7, SMARCC1, MBOAT2, PAPSS2, NXT2, FAR1, NFIB, DAB2, TCTA, CHD1, ATP6V0E1, APEX2, NAB1, LRGUK, OTUD1, AFF3, CDK4, LPIN1, PLIN3, ULK2, MTDH, ITPR3, SUCLG2, SNIP1, ALG2, TMEM134, EPHX4, CPNE8, ZNF449, ROCK1, ALCAM, SLC35B2, NPTN, KCNJ2, PTPN12, GOLGA8M, JAG1, RNF11, KATNA1, IST1, ZFP36L2, CPNE5, CMTM6, LARP1, PGM2, RAD17, KATNBL1, SEPTIN11, CHIC1, TECTB, FZD8, MCCC2, AMMECR1, LRRC58, TACC1, PTBP2, SPOPL, KIAA1671, SLC9A6, NDFIP1, ARHGEF4, NKAIN2, DNER, PROX1, PPTC7, NUDT4, AKT1S1, AIDA, SART3, SURF4, KDELR2, DUSP18, ARHGDIA, LCOR, PLOD2, ANXA7, CFL2, YTHDF1, ELOC, EGR2, MYZAP, ACSL1, PDE7B, GAS1, SCN7A, RAVER1, NOL4, SERINC2, IDE, SLC25A20, MCUR1, WASF1, FSD1, PCDH8, SDCBP, E2F6, KCTD8, RAP2A, ZNF292, CAPZA1, ACAA2, ELK3, MATCAP2, TIPRL, GPR37, P4HA2, PALM2AKAP2, OSBPL5, NLGN4X, TENT2, DCHS1, RAP2C, STEAP2, MARCHF7, CACNA2D1, ATP7A, MAPK4, LMNB1, SPRY2, ZXDA, SLC66A3, PRPF40A, BMP6, SLC48A1, MICAL2, FBXL7, MPZL1, GABRA6, LONRF1, MTMR6, UBE2W, TDRP, VMP1, PLCXD3, GGA1, BTBD10, PRRC1, DAP, AIF1L, ZXDB, RRAGD, HBP1, TMEM168, TAB2, ANP32E, SNCAIP, ESRP1, SAR1B, FAM78A, ZDHHC20, ETV3, CBFB, CCDC117, CMTM7, THAP2, BECN1, DEPTOR, ELOVL5, TMEM109, ZBTB7C, EPB41L3, KIF5A, TCF3, TSN, CD164, XYLT1, SYMPK, CNTN1, RAP1B, KLF4, TEX261, TBC1D14, DMXL1, ELK4, VANGL1, CCDC177, NEFM, SEC13, PDCD6, FAM53B, SNX18, DESI2, PIK3C2A, TRIM14, MARCHF8, RAB34, C1QL3, RALGPS2, EPN2, GNA13, SRSF6, QDPR, GLTP, PDXK, GOLM2, G3BP1, FOXK2, PNN, PGRMC2, SLC16A13, PNPLA2, CLDN11, LIPA, RRBP1, F11R, RALA, MAPK10, FOXQ1, ANAPC7, CNGA3, NFIA, FKBP15, TACC2, GPR50, ZCWPW2, VDAC2, GCH1, LHX2, SLC50A1, SLC71A1, SNRPB2, MIPOL1, GXYLT1, MMP16, BMPR1A, LITAF, CD276, CHP1, OIP5, HTR2C, TLL1, FKBP1B, QRICH1, DUSP6, MTPN, UBE2B, CDK18, SRI, AKAP19, MYCBP, GZF1, RAB27A, TMEM229A, VAMP3, AKAP6, PCSK6, SERTAD3, NAMPT, MAP2K4, SP3, COBLL1, CAMTA2, KCNK10, GUCD1, SAMD12, GALNT13, SYNC, SNX30, CWC22, PTTG1IP, SLC71A2, EFCAB14, TIA1, ACADM, SLC35A1, SERP1, GSS, SNX6, RBMS1, NEUROG3, IAPP, NANP, ANXA5, AKR7A2, COTL1, EXTL2, USP14, ZNF362, ATMIN, NPLOC4, MIGA1, TENT4B, PTPN9, HRH1, KRR1, IL11, TOR3A, ABHD17C, RBM20, CPT1A, RHOG, CHSY1, LPCAT3, MAN2A1, VDAC3, TMEM45A, SFMBT2, ZNF608, TBC1D9B, COPZ1, CBLN2, ERF, CDON, ZNF503, HMGXB4, MORC4, LMAN2L, GK5, MAGT1, RYK, EDC3, AK4, NCKIPSD, MITF, CASC3, PIGM, SORD, ZXDC, SCML4, RPIA, RGS9, RNF144A, CCL2, UBA6, PLEKHA6, JAKMIP1, RNF128, MAPRE1, TEAD1, STT3A, ZEB2, DEPDC1, MBLAC2, SKIC3, PTBP1, RRP36, KCNJ6, LANCL3, RAB43, CNN3, ASCC2, SPRY1, TMED1, ROCK2, MED26, KLHL17, PPP4R1, NR3C2, POFUT3, MECOM, STARD4, TMEM248, MAPK7, UGT8, VAT1L, KCNK2, GIT2, FBXO30, MYB, THSD7B, RHOQ, CPS1, MYO10, LYSMD3, CBLN4, TMEM87B, LCP1, GLT8D1, BSN, MTX3, SLC10A7, ABHD3, ARFIP1, SLC16A1, OSBPL3, ETV1, CTSH, RTCB, PIK3CA, CTDSP1, NID1, RAB2A, TRABD, B4GALT1, C1GALT1, SASH1, MLANA, SLC31A2, SELENOI, PARP16, ELL2, USP2, KCNJ3, CCDC28A, UBOX5, ELOVL1, NR5A2, FAM219A, AP3M1, CHST1, CDR2L, SEC61A2, SP1, RELA, WWC3, CSTF3, EPHA3

Column: 41598_2023_31797_MOESM13_ESM.xls-Table_S12-Unnamed_16
Caption: from SLC8A2, which were targeted to 3710 miR targets (Supplementary Fig. S4, Supplementary Table **S12**)  Supplementary Table S12
Genes (690): CDIN1, SREK1IP1, TMEM41A, DUSP16, HOOK1, SYT2, FAS, CPSF4, PKIA, SPRED3, GCNT4, IKBKE, NAA20, FASLG, ARL6IP6, ZC3H10, ABCC10, CCNY, DNAJB9, FOXP2, GPATCH3, PRRX1, SOX13, KCTD16, PLEKHH1, NME6, SIRAL2, AMT, AGO4, LCOR, MARCHF9, GSG1L, KCTD10, RRP1B, IDH2, ATG16L1, ERCC4, SENP2, CERCAM, ZC3HAV1L, WNK3, SP8, LIPT2, ENTREP2, LINGO1, USP44, PCDH19, BLOC1S5, CCL7, ZNF451, ZPLD1, BEND4, SYT1, XKR4, TSPAN18, RAMAC, UTRN, DUSP22, GXYLT1, CCDC71L, SPINDOC, COL4A2, BSND, PLEKHA8, BLOC1S6, PLXND1, GOLGA4, KLHL31, KREMEN1, YBX2, SCYL3, ARL5A, NRK, KCNQ4, TNIK, GDPD1, SLC52A3, ARHGEF15, DDI2, CSRNP3, HBEGF, EDEM3, PLA2G3, RFX6, DMP1, SMARCAD1, IL13, CDV3, CALM1, GNPTAB, FSD2, MAP3K13, SALL4, PRSS22, HOXB1, WNT9B, MYCN, DTX4, MOB4, DUSP1, PRKAA2, RIOK3, STAB2, UHRF2, CCNJ, UNC5A, NR6A1, CHRD, PRMT2IP, MBTPS2, POLR2D, LBR, CPEB4, PIGA, ANGPTL2, LDB1, PPP2R2A, KCNJ3, HABP4, IQCB1, USP6, CTPS1, AP1S1, TMC7, UGCG, C3orf52, GPR61, USP21, GEMIN7, PXT1, ICMT, KLF9, ATXN7L3B, LBH, KCNC1, TMOD2, LRIG2, CYP19A1, GRPEL2, TTL, CD200R1, BCAT1, PDHB, RNF7, PLA2G15, GALNT1, RALB, FZD4, PBX2, HTR1E, GK5, TSC22D2, GABRA6, XK, CALN1, IGF2BP1, TET3, SOCS1, DLST, CTDSPL2, C19orf47, SURF4, CANT1, ZNF10, RUNX1T1, NOVA1, MED6, ZNF512B, CCL3L3, RGS17, MLLT10, ADRB2, SLC25A27, THRA, ADAM15, SLC25A4, ZBTB26, INPP5A, USP38, PARD6B, RORC, NSMCE2, TRABD, SLC66A1, BCL7A, AMOT, SLC5A6, GREB1L, CD86, MSI2, MTUS1, LIN28A, CEBPD, TGDS, SNX30, POTEM, TRANK1, YPEL2, NME4, HAS2, POU6F2, PI4K2B, MAP4K3, CBX2, GALE, HIC2, NHLRC3, ACP3, SECISBP2L, TECPR2, RUFY3, GPCPD1, RB1, SLC35D2, EFHD2, PPP3CA, STARD3NL, HIF3A, SCD, NHLRC2, TRIM41, PEG10, CADM2, RIMOC1, PCDH20, NEFM, MARS2, GRID2IP, ZNF774, DTX2, ZNF341, HMGA2, IGF2BP3, VAV3, INTS6L, SLC25A32, CHRNA7, MMP11, MAPK6, SLC6A1, SALL3, KPNA5, ATPAF1, BCL2L1, NEXMIF, OSTF1, SLC30A1, ZNF473, DPF2, COL27A1, SLC5A9, SLC16A14, CHD7, COL4A6, TMEM26, FNIP2, PTAFR, CDC34, ITGB3, DKK3, MEIS2, BACE2, HDX, MAP3K2, LIPH, TMEM121B, CPD, XKR7, PRPF38B, BTG2, CLP1, CASP3, RRM2, PALM3, CACNB4, FAM135A, RAG1, DYRK1A, SPRYD4, CACFD1, PALD1, PARM1, AMER3, KCNC2, NRAS, ACAP3, ADIPOR2, COL24A1, GPR26, THBS1, SH2B3, UBE2G2, TGFBR1, ABCC5, LOXL4, MIOS, SOCS4, ZNF641, CCR7, TBKBP1, GALNT2, COL9A3, SLC12A9, ZNF275, CAPN3, WASL, PLPP6, PPP1R16B, P2RX1, CASP5, PBX1, RAB11FIP4, SEC31B, ZNF70, OSBPL3, SLC16A10, CCL3, SLC8A2, POGZ, RTCA, RASL10B, ZNF516, GALNT15, GATM, SLC6A15, ACSL6, IGF1R, RNF20, RNF38, UFM1, PTPRU, ZCCHC3, PIGU, VPS26B, ICOS, SLC4A4, TSPEAR, KIAA1958, C8orf58, ELP1, ZFYVE26, RAB40C, WDR37, PLD3, MYO1F, MED8, TMEM65, APBA1, PCGF3, CDC25A, IMPG2, ZNF879, AFF2, DUSP9, RDX, STX17, ASPNAT, BTBD9, SKIL, CDH22, TARBP2, PLEKHG7, DHX57, IRS2, COL14A1, TP53, SLC9A9, ASAP1, WNT9A, ARHGEF7, COL15A1, ARHGAP28, EPHA3, TGFBR3, IGDCC3, AEN, MYORG, CRY2, GAN, COL1A1, CNTRL, CRTAP, PITPNM3, IGLON5, EGLN2, PRKAR2A, STEAP3, RGS16, AIFM1, TTLL4, HMGA1, ABHD17C, TSC1, COL1A2, SNAP23, TNFRSF1B, MDM4, DPP3, HECTD2, HIC1, KCNJ11, IL10, LMX1A, APBB3, DAPK1, DLGAP4, ARID3B, MAP3K1, CEMIP2, PDPR, DCAF15, KCTD17, KCTD21, LIMD1, SLC30A4, YY1, EEF2K, ZNF200, ADAMTS8, ULK2, RDH10, TMEM143, LRRC8B, LIN28B, SENP5, AGO3, PLEKHO1, PBX3, TMPPE, SEMA4C, PANX2, HOXD1, PKN2, CFL2, IGSF1, SMIM3, DPH3, ARHGEF38, BCAP29, SLC6A5, TBX5, OSMR, ZNF280B, ESPL1, PDGFB, DPH1, MED28, PMAIP1, SMC1A, SLC2A12, HSPE1-MOB4, RPUSD2, E2F6, SCN4B, SEC16B, FZD3, MSN, DUSP4, MEF2D, VASH2, VSTM5, LRIG3, GPR157, GNAL, KLHDC8B, USP47, TLNRD1, VSNL1, KIF2A, NID2, YOD1, MEX3A, SBK1, SUCLG2, STK40, PSORS1C2, TMEM255A, ATP8B4, DIAPH2, TXLNA, NGF, TRIB1, DNAAF9, SEMA4G, CCL3L1, ITGB8, EMB, ARL4D, AHCTF1, STIMATE, PARP8, IGDCC4, ZBTB39, LIMK2, S100A8, ADRB3, RSPO2, XRN1, CCNF, FRMD4B, CTNS, ERGIC1, CYP46A1, E2F5, ZC3H3, TNFSF9, ZNF710, TTC31, BZW1, NDST2, COL4A1, ZNF689, RCN1, PRR18, CYB561D1, PPARGC1B, HAND1, CCDC144A, GHR, ACER2, CDCA8, SLC60A1, CEP135, NKD1, HS2ST1, GPR63, GPR156, KLHL23, SLC20A1, DAGLA, RAB15, ELF4, CPA4, GIPC1, THRSP, LSM11, NIPAL4, BIN3, E2F2, DIPK2B, HOXA1, PEX11B, KLHL13, LRRC20, BACH1, GPR137, B3GNT7, ZNF391, ACVR1C, GALC, SLC25A18, PRKAB2, TAB2, DCUN1D2, ELOVL4, SAMD12, TRIM71, ADRB1, CCSAP, ST3GAL1, TMEM234, FAM222B, ZNF202, ZNF583, ARID3A, NXT2, TMPRSS2, CPEB2, GPAT4, TEAD3, SEC14L1, EIF4G2, FIGN, SNN, ZBTB8B, CCNJL, GDF6, FKRP, ARRDC4, COL9A1, CACNG4, BRWD3, BEGAIN, EEA1, EDN1, ATP2A2, GAS7, SLC25A24, SLC30A6, STOX2, SULF2, HOXC11, ALKBH1, PLXNC1, PXMP4, STX3, CDC42SE1, SWT1, RBMS1, P4HA2, VGLL3, DDX19A, AKAP19, RBFOX2, GTF2I, APPBP2, LPGAT1, CHUK, XKR8, PRDM1, KLK10, STRBP, SMUG1, ZBTB5, ZNF697, PGRMC1, NEK3, NKIRAS2, SKIDA1, LIMD2, SMCR8, BTF3L4, PCTP, AKAP6, ISLR, KDM3A, LYVE1, PAPPA, DPYSL3, RICTOR, ANKRD46, GOLGA7, POTEG, RASGRP1, CRK, CPED1, ADAMTS5, ETNK2, CLASP2, PTPRD, GLRX, FNIP1, IGF2BP2, MIEF1, GNG5, CEP164, PRDM5, PIAS4, CHSY3, ARHGAP20, RNFT1, PDE12, ATOSB, GPR132, LGR4, CRCT1, LUC7L3, GNS, ARK2C, ABCB9, BZW2, CLDN12, WARS2, ETV3, FNDC3A, BMP5, EPHA4, CPEB1, MGA, CDKN1A, GYG2, MYCBP, NPEPL1, SLC1A4, ZNF784, DDX19B, MIB1, ZBTB16, TRIM17, NEK9, MXD1, SPIRE1, COIL, FBXO32, RTL9, TIMM17B, THAP9, RNF44, ARG2, SYNCRIP
